Paper: PMC11449905
Source: Rummagene, which extracts columns of genes from supplementary tables. Genes are given as human symbols even where the study used another organism, and not in the table's order.

Column: 42003_2024_6962_MOESM4_ESM.xlsx-Supp_Table_1-Unnamed_1
Genes (16): AR, CACNA1C, CACNA1D, ESR1, ESR2, FDX1, FXN, GSTP1, NOS3, NPPB, NQO1, PLN, POSTN, RPS18, TLX2, TSPO
